Paper: PMC5110474
Gene lists read by software from the paper's tables and supplementary files (Rummagene). Names were converted to human gene symbols, whatever the organism studied; row order is not kept.

Column: mmc1.docx-0-Gene
Caption: System and the StepOnev2.0 software (Applied Biosystem, Darmstadt, Germany). Primer sequences are provided in **Supplementary Table 1**  Supplementary Table 1Primer Sequences Used for qRT-PCR
Genes (21): WNT3A, WNT11, WNT10B, WNT8A, WNT1, WNT7A, CTNNB1, WNT3, WNT4, WNT6, WNT7B, WNT10A, AXIN2, WNT5A, WNT2, WNT9B, WNT9A, WNT8B, WNT5B, WNT16, WNT2B
